Source: Rummagene, which extracts columns of genes from supplementary tables. Genes are given as human symbols even where the study used another organism, and not in the table's order.

Genes (471): ABCA1, ABCB10, ACO1, ACOT9, ACSL5, ACTA2, ADAM19, ADAMTSL4, ADAR, AFF1, AIM2, ANKFY1, ANXA2R, APOL1, APOL2, APOL3, APOL6, APOO, ARHGAP17, ARHGAP5, ARHGEF3, ARID3B, ARID5A, ARL6IP6, ARSB, ASNS, ATF3, ATOSA, ATR, AZI2, BAG1, BAK1, BATF3, BAZ1A, BCL2, BCL2L14, BCL6, BLM, BRCA2, BST2, BYSL, C1GALT1, CARD16, CASP1, CASP10, CASP12, CASP4, CASP5, CASP7, CBX7, CCDC146, CCDC86, CCND2, CCR1, CCR5, CD164, CD274, CD47, CD48, CD68, CD69, CDKL1, CFH, CHAC1, CHMP5, CHST12, CHSY1, CISD3, CISH, CLIP1, CMPK2, CMTM8, CMTR1, CNDP2, CNP, COA6, COTL1, CREM, CSF1, CTSS, CTTNBP2NL, CYBC1, CYP2J2, CYREN, DBF4B, DDX21, DDX60, DDX60L, DENND5A, DGLUCY, DHX58, DMAC2L, DNAJA1, DNPEP, DOCK10, DPP4, DRAP1, DTNBP1, DTX3L, DUSP5, DYNLT1, DYNLT3, EAF1, ECE1, EFR3A, EHD4, EIF2AK2, ELF1, EMC2, EPSTI1, ERAP2, ETV6, ETV7, FAS, FASLG, FBXO6, FCHSD2, FCRL3, FLOT1, FMR1, FNDC3B, FURIN, GADD45GIP1, GANC, GARIN2, GBP1, GBP2, GBP3, GBP4, GBP5, GBP6, GCA, GCH1, GEMIN8, GIMAP2, GIMAP4, GIMAP7, GIMAP8, GNG5, GPATCH4, GPR155, GPR171, GPR180, GREM2, GSDMD, GTF2E2, GTPBP1, GTPBP2, H3-3B, H3-5, HAPLN3, HCCS, HDAC4, HELB, HELZ2, HERC5, HERC6, HEXD, HIF1A, HIVEP1, HIVEP2, HMHB1, HSH2D, IARS1, ICAM2, IDH2, IFI16, IFI35, IFI44, IFI44L, IFI6, IFIH1, IFIT1, IFIT2, IFIT3, IFIT5, IFITM1, IFITM2, IFITM3, IFRD2, IFT38, IL12RB2, IL15, IL15RA, IL23R, IL2RB, IL6ST, IPCEF1, IRAK4, IRF1, IRF2, IRF7, IRF8, IRF9, IRS1, ISG15, ISG20, ITGA3, ITIH4, KAT2A, KBTBD2, KCNA3, KDSR, KIAA0040, KNOP1, KPNB1, L3MBTL3, LAG3, LAMP3, LAP3, LGALS8, LGALS9, LGALS9B, LINS1, LIPA, LMNB1, LMO4, LNPEP, LPIN2, LRATD2, LRP8, LUZP1, LY6E, LY96, LYSMD2, MAD2L1BP, MAD2L2, MAK16, MAML2, MAP3K14, MAP3K8, MARCHF5, MASTL, MCL1, MCOLN2, ME2, METTL4, MFHAS1, MICB, MLKL, MLLT6, MMAA, MMD, MNDA, MORC3, MOV10, MRPL17, MT2A, MTBP, MTHFD2, MX1, MX2, MYC, MYD88, N4BP1, NABP1, NADK, NANS, NAPA, NARS1, NDUFA9, NDUFV2, NEXN, NF1, NFATC2, NFKBIZ, NLRC5, NMI, NOD1, NOP16, NT5C3A, NUB1, NUDCD1, OAS1, OAS2, OAS3, OASL, ODF2L, OGFR, OPN3, OR52N4, OR56B1, P2RX5, PABIR3, PAICS, PAIP1, PALM2AKAP2, PARP11, PARP12, PARP14, PARP9, PCGF5, PCYT1A, PDE4B, PGAP1, PHF11, PI4K2B, PIM1, PIM2, PLEKHA7, PLSCR1, PLSCR2, PMAIP1, PML, PNPT1, POGLUT3, PPM1K, PRDX4, PRF1, PRKAG2, PRKCE, PRKD2, PSMA3, PSMA4, PSMA6, PSMB10, PSMB8, PSMB9, PTMS, PTPN2, PUS7, QKI, RAB27A, RALA, RALB, RARA, RASGEF1B, RASGRP1, RASGRP3, RAVER2, RBCK1, RBM43, REC8, RERE, RGS1, RIGI, RIPK1, RNF144A, RNF157, RNF213, RNF31, RPIA, RPS6KA5, RSAD2, RTP4, SAMD9, SAMD9L, SAMHD1, SAT1, SBK1, SBNO2, SCARB2, SCLT1, SECTM1, SEH1L, SELL, SENP8, SFMBT2, SH3GLB1, SHFL, SIDT1, SIPA1L2, SLAMF7, SLC15A3, SLC1A5, SLC25A28, SLC25A44, SLC37A1, SLC38A5, SLC51A, SLC6A9, SLC7A1, SLFN12L, SLFN13, SLFN5, SMCHD1, SMTNL1, SNAPC1, SNRPD1, SNTB1, SNX6, SOCS2, SP100, SP110, SP140, SP140L, SPATS2L, SPTLC2, SQOR, SSBP1, SSBP4, STAP1, STAT1, STAT2, STAT3, STK3, STN1, STOM, STX11, STX17, SYTL3, TAF4B, TAF5L, TANK, TAP1, TAP2, TARS1, TDRD7, TENT5A, THOC6, TIA1, TINF2, TIPIN, TLE4, TLR3, TM9SF1, TMEM106A, TMEM126B, TMEM140, TMEM185B, TMEM200A, TMEM229B, TMEM62, TNFSF10, TNFSF13B, TNK2, TOP1, TRADD, TRAFD1, TRANK1, TRAPPC9, TRIM14, TRIM21, TRIM22, TRIM34, TRIM38, TRIM5, TRIM56, TRIM6-TRIM34, TRIM69, TSPAN17, TTC39B, TUBA8, UBA7, UBE2L6, UNC93B1, UPP1, USP18, USP42, USPL1, VAMP4, VAMP5, VAT1, VPS37B, WARS1, WSB2, XAF1, XIAP, XRN1, YARS1, YEATS2, ZBP1, ZC3H4, ZC3HAV1, ZCCHC2, ZNF267, ZNF672, ZNF775, ZNFX1, ZNG1A, ZNRF1
Column: Table_1.XLSX-Upregulated_in_MAIT-Gene_symbol
Caption: found in common between both cell types, including multiple interferon-specific genes (ISG) as expected (**Supplementary Table S1**)  Click here for additional data file

Genes (408): ABCA7, ABHD14A, ABHD15, ABHD17A, ACSS1, ACSS2, ADCY7, ADGRG5, AGAP1, AGAP3, AGFG2, AGO4, AHNAK, AKNA, AKTIP, AMPD3, ANKH, ANKMY2, ANKRA2, ANKRD23, ANKRD42, ANKZF1, APMAP, APPL2, AQP3, ARHGAP12, ARHGAP21, ARHGAP9, ARHGEF1, ARHGEF18, ARRB1, ATG16L1, ATG2A, ATG9A, ATP11A, ATP23, ATRN, ATXN7L1, B3GNT8, B4GAT1, BCL9L, BICDL1, BIRC3, BMF, BNIP3L, BPGM, C16orf54, C2CD4D, C2orf15, CABIN1, CALHM2, CAMK4, CAMKMT, CARD19, CAT, CBR4, CCDC107, CCDC112, CCDC125, CCDC28A, CCM2, CCNG2, CCR7, CD244, CD27, CD3G, CD5, CD82, CDC14B, CDC25B, CDK2AP2, CDK5, CDK5R1, CDKN1B, CEP85L, CERK, CIDEB, CKAP2, CLASP1, CLIC5, CLSTN3, CMIP, CMTM1, CNN2, CNNM2, CNNM3, CNPY3, CNPY4, COLGALT2, CPNE7, CRTC2, CTSA, CTSD, CXCR3, CXCR4, CYB5A, CYP4F22, DAGLB, DAPK2, DBP, DENND10, DHRS13, DNAJB2, DNASE1, DNMBP, DNMT3A, DUSP1, DUSP2, DUSP7, DYRK1B, EDRF1, EEIG1, EHMT2, ELOVL4, EML1, ENPP5, EPHA4, ERCC2, ERMP1, ESYT1, ETNK2, EXT1, FAM117B, FAM217B, FAM43A, FAM53B, FBXL20, FBXO10, FBXO32, FCMR, FERMT3, FGD3, FHOD1, FLCN, FLOT2, FOXO4, FRMPD3, FYN, GAS7, GK5, GLCCI1, GMCL1, GNA12, GNPTAB, GPCPD1, GPR132, GPX3, GRAMD1A, GRK4, H2AC11, H4C5, HABP4, HEATR5A, HIP1, HLA-DMB, HPS3, HVCN1, IFFO2, IFNAR2, IGFLR1, IKBKE, IL10RA, IL16, IL17RE, IL27RA, IRAG2, IRF2BPL, ITGAL, ITGB7, ITM2C, ITPKB, JAML, KAT6B, KCNAB2, KCTD21, KDM1B, KDM2B, KDM6B, KHDC1, KIT, KLHL21, KLHL24, KLRG1, LAIR1, LAIR2, LAT, LBH, LCK, LDLRAD4, LDLRAP1, LGALS3, LIMK1, LINGO4, LPAR5, LPCAT1, LPCAT4, LRRC8D, LSR, LTB, MAP1S, MAP2K1, MAP3K12, MAP3K4, MAPK3, MAPK8IP3, MAPRE2, MARCHF9, MATK, MCM7, MGST2, MICAL1, MICAL2, MINDY2, MIS18BP1, MKNK2, MLLT3, MOB3A, MPP7, MXI1, MYO1F, MYRF, NAPEPLD, NECTIN1, NELL2, NLRC3, NLRP1, NMT2, NOL4L, NPRL2, NT5DC2, NTHL1, NUMA1, OGA, OGFRL1, OLFM2, OSBPL7, OSBPL8, PCYOX1, PDE7A, PDGFB, PDK2, PDZD8, PECR, PGM3, PI4K2A, PIEZO1, PIGX, PIK3C2B, PIK3IP1, PIP5K1C, PLD1, PLEC, PLEKHF1, PLEKHG3, PLEKHM3, PLN, PLXND1, POFUT3, PPARD, PPM1M, PREPL, PRKCA, PRSS53, PSD4, PTCH1, PTGDR, PTPN22, PTPRJ, PYGB, QSER1, QSOX1, RALGDS, RARG, RASGEF1A, RASSF2, RBL2, RBMS1, RETREG3, RGCC, RGL2, RGS10, RGS14, RGS2, RIMBP3, RITA1, RNF125, RNF166, RNF168, RORC, RPS6KA1, S100A4, S1PR1, S1PR4, S1PR5, SAMD1, SASH3, SCRN1, SEMA4C, SEPTIN9, SFXN3, SFXN5, SH2D3C, SIPA1, SIRT4, SIT1, SLC27A3, SLC2A1, SLC35E2B, SLC35E3, SLC49A4, SLC66A1, SLFN14, SMAD3, SMAD7, SMAP2, SMPD1, SMPD2, SMURF2, SNAI3, SNRNP25, SNX16, SNX30, SORL1, SPATA25, SPN, SPTBN1, SSBP3, SSH1, ST3GAL5, ST6GALNAC2, ST6GALNAC4, ST6GALNAC6, STARD10, STARD5, SUN2, TBC1D10A, TBC1D10C, TBC1D2B, TCAIM, TCF7, TCP11L2, TDP1, TDRKH, TGFB1, TGFBR3, THBS1, THEM4, THOC3, THRA, TLE1, TMC8, TMEM120A, TMEM14A, TMEM204, TMEM71, TMIGD2, TNFRSF10A, TNRC6C, TOB1, TOM1, TP53I11, TPCN1, TPM1, TPP2, TRAF1, TRAF3IP3, TRAM2, TRAPPC4, TRIM8, TSC22D3, TSPAN14, TSPAN32, TSTD3P, TTC22, TTC8, TTC9, TTYH3, TUBA4A, TWF2, TXNIP, UCP2, UNC119, UNC13D, USP13, VASH1, VPS13A, VPS33A, VSIG1, WDR54, WDR73, WIPI2, YPEL2, YPEL3, ZBTB1, ZBTB16, ZBTB25, ZBTB7B, ZFP36L2, ZFYVE9, ZMIZ1, ZMYND8, ZNF318, ZNF763, ZNF780A, ZNF792, ZNF827, ZSWIM1, ZYG11B
Column: Table_1.XLSX-Downregulated_in_MAIT-Gene_symbol
Caption: found in common between both cell types, including multiple interferon-specific genes (ISG) as expected (**Supplementary Table S1**)  Click here for additional data file

Genes (395): ACO1, ACTA2, ADAM19, ADAR, AFF1, AIDA, AIM2, AKAP3, AMBRA1, ANKFY1, ANXA2R, ANXA3, APOL1, APOL2, APOL3, APOL6, APOO, ARHGAP11B, ARHGAP17, ARHGEF3, ARID5A, ARSB, ASAH2B, ATF3, ATOSA, ATP10A, AZI2, BAG1, BAK1, BATF3, BCL2L14, BCL6, BRCA2, BST2, C1GALT1, C3AR1, CARD16, CASP1, CASP4, CCDC146, CCR1, CCR5, CD164, CD274, CD2AP, CD38, CD47, CD48, CDKL1, CFH, CGAS, CHAC1, CHMP5, CHRNA6, CHST12, CIMAP1B, CISH, CLIP1, CMPK2, CMTM8, CMTR1, CNDP2, CNP, COA6, CREBRF, CREM, CSF1, CTSS, CXCL10, CYREN, DAPP1, DDX60, DDX60L, DGLUCY, DHX58, DLL1, DNAJA1, DNPEP, DOCK10, DRAP1, DTX3L, DYNLT1, ECE1, EHD4, EIF2AK2, ELF1, ELF4, EPSTI1, ERAP2, ETV6, ETV7, FAM241A, FAR2, FBXO6, FEM1C, FMR1, FNDC3B, GANC, GBP1, GBP2, GBP3, GBP4, GBP5, GBP6, GCA, GCH1, GCSAM, GIMAP4, GIMAP6, GIMAP8, GMPR, GNG5, GORASP1, GPR155, GPR171, GPR180, GSDMD, GTPBP1, GTPBP2, HAPLN3, HDAC4, HELB, HELZ2, HERC5, HERC6, HIF1A, HIVEP2, HMHB1, HSH2D, IDH2, IFI16, IFI27, IFI35, IFI44, IFI44L, IFI6, IFIH1, IFIT1, IFIT2, IFIT3, IFIT5, IFITM1, IFITM2, IFITM3, IFT38, IL12RB2, IL15, IL15RA, IL18R1, IL6ST, IPCEF1, IRF2, IRF7, IRF9, IRS1, ISG15, ISG20, ITIH4, JAK2, JAK3, KAT2A, KCNA3, KDSR, KIAA0040, KICS2, KLF5, KLHL8, KPNB1, KRT19, L3MBTL3, LACTB, LAG3, LAMP3, LAP3, LGALS9, LGALS9B, LINS1, LIPA, LMNB1, LMO4, LNPEP, LPIN2, LRATD2, LRP8, LY6E, LY96, MAD2L2, MAF, MAML2, MANEA, MAP3K8, MASTL, MCOLN2, MCOLN3, ME2, METRNL, METTL4, MICB, MIER1, MLKL, MLLT6, MMD, MOV10, MRPL17, MSL3, MT2A, MTBP, MTHFD2, MUSTN1, MX1, MX2, MYC, MYD88, N4BP1, NABP1, NANS, NAPA, NCOA7, NDC80, NDUFA9, NEXN, NLRC5, NMI, NOD1, NT5C3A, NUB1, NUDCD1, NXT2, OAS1, OAS2, OAS3, OASL, ODF2L, OGFR, OPN3, OR56B1, P2RX5, PABIR3, PALM2AKAP2, PARP10, PARP11, PARP12, PARP14, PARP9, PCGF5, PCYT1A, PDE4B, PGAP1, PHF11, PI4K2B, PIM1, PLSCR1, PLSCR2, PMAIP1, PML, PNPT1, PPM1K, PPP1CC, PRDM1, PRDX4, PRF1, PRKAG2, PRKCE, PRKD2, PSAT1, PSMA6, PSMB10, PSMB8, PSMB9, PTMS, PTPN1, PUS7, PXYLP1, QKI, RALB, RASGRP3, RAVER2, RBCK1, RBM7, REC8, RGS1, RGS13, RIGI, RIPK1, RNF213, RNF31, RPS6KA5, RSAD2, RTP4, SAMD9, SAMD9L, SAMHD1, SAT1, SBNO2, SCARB2, SCLT1, SCML4, SECTM1, SEMA4A, SFMBT2, SGCB, SHFL, SIDT1, SLC14A1, SLC18B1, SLC25A28, SLC25A44, SLC37A1, SLC38A5, SLC7A11, SLFN12, SLFN13, SLFN5, SMCHD1, SMTNL1, SNTB1, SNX6, SOCS2, SOD2, SP100, SP110, SP140, SP140L, SPATS2L, SPTLC2, SQOR, SRGAP2, SRGAP2C, STAT1, STAT2, STAT3, STING1, STK3, STOM, STX17, SULF2, TANK, TAP2, TAPT1, TARBP1, TASL, TBC1D1, TDRD7, TENT5A, TIMD4, TINF2, TIPIN, TLR3, TMEM106A, TMEM126B, TMEM139, TMEM140, TMEM185B, TMEM200A, TMEM229B, TMEM244, TMEM62, TMX1, TNFSF10, TNFSF13B, TNK2, TOP1, TRAFD1, TRAK2, TRANK1, TRERF1, TRIB1, TRIM14, TRIM21, TRIM22, TRIM34, TRIM38, TRIM5, TRIM56, TRIM6-TRIM34, TTC39B, TUBA8, UBE2L6, UBXN2A, UNC93B1, UPP1, USP18, USP42, VPS37B, WARS1, XAF1, XRN1, YEATS2, ZBP1, ZC3HAV1, ZCCHC2, ZNF672, ZNF680, ZNFX1, ZNRF1
Column: Table_1.XLSX-Upregulated_in_CD8conv-Gene_Symbol
Caption: found in common between both cell types, including multiple interferon-specific genes (ISG) as expected (**Supplementary Table S1**)  Click here for additional data file

Genes (179): ACSS1, ADCY3, ADGRG5, AGAP2, AGAP3, AGFG2, AKNA, AKTIP, ANKH, ANKRD42, ANKRD44, ANKZF1, APBB1, APBB1IP, ARHGAP9, ARL3, ARRB1, ARRDC2, ARSK, ATG2A, ATG9A, BCL9L, BICDL1, BMF, BNC2, BNIP3L, CALHM2, CAMK2G, CAMKMT, CD27, CD3G, CD5, CEP97, CHD9, CNN2, CNNM2, CNNM3, CNPY4, COLGALT2, CTPS2, CTSD, DENND10, DRICH1, DUSP10, DUSP2, EEIG1, ENPP5, EPHA4, ERMP1, ESYT1, FAM117B, FBXO32, FLNA, FLOT2, FMNL1, GK5, GLCCI1, GPR132, HDAC5, HEATR5B, IFFO2, IL16, IL21R, ITGB2, ITM2C, ITPRIPL1, JAML, KAT6B, KATNAL1, KCNAB2, KCTD7, KDM2B, KLHL21, KLRG1, LAT, LCK, LDLRAP1, LIMK1, LPCAT4, LSR, MAP3K3, MAP4K2, MID2, MKNK2, MOB3A, MVD, MXD1, MYO1F, NBPF20, NBPF9, NCAPH, NELL2, NLRC3, NOL4L, OGFRL1, PBX4, PCYOX1, PDK2, PFKFB3, PHF12, PIGL, PIK3C2B, PIK3IP1, PIK3R1, PLEKHA2, PLN, PLXND1, PPM1A, PPM1M, PSD4, PTCH1, QSOX1, RAB33A, RALGDS, RASGEF1A, RASSF2, RETREG3, RGCC, RGS14, RGS2, RHOF, RNF125, RNF166, RNFT1, RPS6KA1, S100A4, SAC3D1, SEMA4C, SEPTIN9, SFXN3, SFXN5, SH2D3C, SHISAL2A, SIPA1, SIRPG, SIT1, SLC27A3, SLC49A4, SLFN14, SMAD3, SMPD1, SPOCK2, STARD10, STARD5, STX10, SUN2, TBC1D10C, TBC1D2, TCP11L2, TDP1, TGFBR3, THRA, TMC8, TMEM204, TNFAIP3, TOM1, TPCN1, TRAF3IP3, TRAM2, TSC22D3, TSPAN14, TSPYL4, TTYH3, UBASH3A, UBE2T, UCP2, VAMP1, VASH1, VSIG1, WDTC1, YPEL3, YPEL4, ZBTB1, ZBTB25, ZBTB7B, ZNF10, ZNF30, ZNF318, ZNF831
Column: Table_1.XLSX-Downregulated_in_CD8conv-Gene_Symbol
Caption: found in common between both cell types, including multiple interferon-specific genes (ISG) as expected (**Supplementary Table S1**)  Click here for additional data file

Paper: PMC7509539
